Paper: PMC10827683
Source: Rummagene, which extracts columns of genes from supplementary tables. Genes are given as human symbols even where the study used another organism, and not in the table's order.

Column: main.nxml-Table_2-Unnamed_3
Genes (6): BRCA1, BRCA2, BRIP1, FANCA, RAD51C, RAD51D
